Paper: PMC12505852
Gene lists read by software from the paper's tables and supplementary files (Rummagene). Names were converted to human gene symbols, whatever the organism studied; row order is not kept.

Column: 40246_2025_Article_826.nxml-Table_1-Gene
Genes (8): ABAT, FPR1, HLA-DRB1, LTA4H, LTB4R, MAPK3, NTSR1, TGM1

Column: 40246_2025_Article_826.nxml-Table_2-Gene; 40246_2025_Article_826.nxml-Table_3-Gene
Genes (12): ABAT, CBR3, FPR1, HLA-DRB1, LAMC1, LTA4H, LTB4R, MAPK3, NEK6, NTSR1, QDPR, TGM1

Column: 40246_2025_826_MOESM2_ESM.xlsx-Sheet1-Table_S1_Potential_drug_target_genes_that_did_not_meet_the_α_1e-5_significance_level_but_reached_FDR-corrected_significance
Genes (83): ABCC4, ADAMTS5, AKT3, ALOX5, ANGPT1, ASIC1, BLK, CACNA1H, CASP9, CD79B, CDC25B, CDC42, CDC42BPB, CDK5R1, CHRNB2, CLCN2, CTRC, CXCL10, CXCL8, CYP4F12, DAPK1, DCLK2, DHRS3, DHRS9, DPP4, EHMT1, EPAS1, F7, FARS2, FASN, FFAR4, GSK3B, GSTK1, GSTM4, GSTZ1, HCAR3, HLCS, HTR6, ITGB5, ITGB7, LAMA5, LPAR2, LPAR5, LRRK2, LSS, LTA, MAG, MAP3K20, MARK4, MGAM2, MME, MYLK4, NAAA, NCAM1, P2RY12, PAK4, PAOX, PASK, PLA2G4B, POR, PPIF, PRKAB1, PRKCZ, PRKD1, PRLR, PTPRA, RIOK1, RPS6KB2, RTN4, SIGLEC6, SIRT3, SLC22A15, SLC6A6, SPP1, SQLE, STK39, SULT2B1, TBXAS1, TNF, TNFRSF10B, TNK1, TPSAB1, TSHR
